Paper: PMC7782737
Source: Rummagene, which extracts columns of genes from supplementary tables. Genes are given as human symbols even where the study used another organism, and not in the table's order.

Column: 41467_2020_20236_MOESM5_ESM.xlsx-WERI_TGS_SV_gene-Unnamed_6
Caption: Next, we examined genes associated with the identified SVs. We found **2**  Supplementary Data 2
Genes (1971): AACS AATF ABCA1 ABCA13 ABCA6 ABCA7 ABCB11 ABCB5 ABCC11 ABCC4 ABCC6 ABR ACAA2 ACACB ACER1 ACOT13 ACOXL ACP6 ACSBG2 ACSF3 ACSL3 ACSM2B ACTN2 ADAM12 ADAM22 ADAM9 ADAMTS12 ADAMTS16 ADAMTS17 ADAMTS19 ADAMTS2 ADAMTS6 ADAP1 ADARB1 ADARB2 ADCK5 ADCY2 ADCY5 ADCY8 ADGB ADGRB1 ADGRB3 ADGRD1 ADGRE2 ADGRE5 ADGRF3 ADGRG6 ADGRL4 ADPRHL1 AFAP1 AFDN AFF1 AFF2 AFG2A AGAP1 AGBL1 AGBL4 AGMO AGPS AGXT AHNAK2 AHRR AHSA1 AJAP1 AK3 AK5 AKAP19 AKT3 ALAS1 ALDH1A1 ALDH3A2 ALG14 ALK ALLC ALPK2 ALS2 AMMECR1L AMPD3 AMPH ANAPC1 ANAPC2 ANK3 ANKLE2 ANKMY1 ANKRD28 ANKRD36B ANKRD55 ANKUB1 ANLN ANO10 ANO2 ANO4 ANO5 ANO9 ANXA10 ANXA2 AP2A2 AP4E1 APBA2 APOH ARFIP1 ARHGAP24 ARHGAP30 ARHGAP39 ARHGAP40 ARHGAP42 ARHGEF10 ARHGEF10L ARHGEF16 ARHGEF2 ARHGEF26 ARHGEF38 ARID2 ARID3B ARMCX4 ARMH3 ARSB ART3 ASAP1 ASAP2 ASB13 ASB5 ASCC1 ASCC3 ASIC2 ASIP ASRGL1 ASTN2 ATAD3B ATCAY ATG2B ATG5 ATL2 ATOH8 ATP10A ATP10B ATP11A ATP13A3 ATP2B2 ATP5MG ATP6V1E1 ATP9A ATP9B ATPAF2 ATXN7L1 AURKA AVEN AXDND1 B4GALT1 B9D2 BACE2 BAG3 BAHCC1 BAIAP2 BAIAP2L2 BANK1 BANP BAZ2B BBS9 BCAS4 BCCIP BCHE BCL2 BCOR BHMT BICD1 BIN3 BMP8A BRF1 BRI3BP BRSK2 BSN BSND BTAF1 BTNL9 C10orf143 C10orf67 C10orf90 C11orf24 C16orf95 C17orf67 C1QTNF12 C1QTNF7 C1QTNF8 C1RL C1orf141 C1orf159 C2CD3 C3orf22 C4orf50 C4orf51 C5AR1 C9 C9orf85 CA10 CA13 CABP5 CACNA1A CACNA1B CACNA1C CACNA1D CACNA1I CACNA2D3 CACNB4 CADM1 CADM2 CADPS2 CALB2 CALD1 CALN1 CALY CAMK1D CAMK2B CAMKK2 CAMKMT CAMSAP1 CAMTA1 CAND1 CANT1 CANX CAP1 CAPN11 CAPN12 CAPN15 CAPN8 CAPRIN1 CARD10 CARD18 CASP8AP2 CASQ2 CATSPER3 CBFA2T3 CBL CBR3 CBX1 CC2D2B CCBE1 CCDC102B CCDC110 CCDC120 CCDC126 CCDC136 CCDC141 CCDC150 CCDC187 CCDC190 CCDC33 CCDC40 CCDC63 CCDC73 CCDC77 CCDC88C CCDC91 CCN2 CCN4 CCNB3 CCND3 CCR9 CCSER1 CCT3 CCT6B CD109 CD226 CD247 CD2AP CD81 CDA CDC27 CDC42BPA CDCA4 CDH12 CDH13 CDH18 CDH20 CDH23 CDH3 CDH4 CDH7 CDH8 CDHR2 CDHR3 CDIN1 CDK19 CDKAL1 CDYL2 CECR2 CELF1 CELF2 CELF4 CELF5 CELSR1 CEMIP CEMIP2 CENPH CENPI CENPM CEP126 CEP128 CEP44 CEP72 CERS3 CFAP20 CFAP221 CFAP263 CFAP276 CFAP44 CFAP46 CFAP47 CFAP52 CFAP61 CFAP74 CFAP77 CFAP96 CFAP97D2 CFAP99 CHAT CHCHD3 CHCHD6 CHD8 CHD9 CHFR CHID1 CHLSN CHM CHMP1A CHMP3 CHN1 CHODL CHPT1 CHRDL1 CHRM3 CHRNA3 CHRNA4 CHRNA7 CHST13 CHTF18 CIMIP2A CIP2A CIROZ CKAP2 CKAP4 CLCN3 CLCN5 CLDN14 CLEC17A CLEC19A CLEC1A CLEC1B CLIC5 CLIP2 CLOCK CLSTN1 CLSTN2 CLVS1 CMIP CMSS1 CNBD1 CNGA2 CNIH4 CNNM2 CNOT2 CNR2 CNST CNTN4 CNTN5 CNTNAP2 CNTNAP4 CNTNAP5 COBLL1 COG3 COG5 COL13A1 COL14A1 COL17A1 COL18A1 COL19A1 COL20A1 COL21A1 COL22A1 COL23A1 COL25A1 COL27A1 COL4A2 COL4A4 COL5A1 COL5A2 COL5A3 COL6A1 COL9A3 COLEC11 COPG2 COQ8A CORO2B CORO7-PAM16 COX19 CPEB1 CPNE4 CPXM2 CR1 CR1L CREG2 CRELD2 CRLF3 CRMP1 CROCC2 CROT CRTC1 CRTC3 CRYBG1 CRYZ CSGALNACT1 CSGALNACT2 CSMD1 CSMD2 CSNK2A2IP CSTPP1 CTDP1 CTNNA1 CTNNA3 CTNND2 CTTNBP2NL CTU2 CUL4A CUX1 CUX2 CYLC1 CYP20A1 CYP27C1 CYP4F11 CYP4F3 CYSRT1 CYSTM1 DAAM2 DAB1 DAB2 DAB2IP DACH2 DAP3 DCAF10 DCC DCDC1 DCDC2C DCLK2 DDB1 DDR2 DDX46 DDX50 DDX53 DEAF1 DENND1A DENND1B DENND2B DENND2C DEPDC1B DFFB DGAT2 DGKB DGKD DGKI DHRS12 DIAPH3 DIP2C DIPK1A DIS3L2 DISC1 DISP3 DLC1 DLEC1 DLGAP1 DLGAP2 DLGAP4 DMAC1 DMBT1 DMD DMGDH DMKN DMXL1 DNAAF5 DNAH1 DNAH10 DNAH17 DNAH5 DNAI7 DNAJB6 DNAJC12 DNM2 DNM3 DOCK1 DOCK10 DOCK3 DOCK5 DOK6 DOP1A DPEP1 DPP10 DPP6 DPYSL2 DPYSL5 DRC11 DRC3 DRC8 DSC1 DSCAM DSCAML1 DTD1 DTX1 DTX2 DUS3L DYM DYNC2I1 DYSF EBF2 EBF3 EED EEF1A2 EEPD1 EFCAB6 EFL1 EFNA5 EGFR EHBP1 EHMT1 EIF2B3 EIF2S1 EIF3B EIF3H EIF4EBP2 EIF4G2 EIF4G3 EIPR1 ELAPOR1 ELOVL6 EML1 EML5 EML6 ENAH ENPEP ENPP3 ENPP6 ENTREP2 ENY2 EP400 EPB41L2 EPDR1 EPHA5 EPHA8 EPHB2 EPRS1 ERBB3 ERBB4 ERC1 ERCC6L2 ERG ERICH1 ESPL1 ESPNL ESRRG ESYT2 ETFA ETFB ETFBKMT ETHE1 EVA1C EVC2 EVI5 EXD3 EXOC2 EXOC4 EXOC6 EYA1 EYA2 EYA4 EYS EZR FAF1 FAM107B FAM117A FAM120B FAM135B FAM171A1 FAM184B FAM20C FAM227A FAM234A FAM234B FAM240A FAM53A FAM78B FAM81A FANCA FARP2 FAT1 FBH1 FBLN7 FBN3 FBRSL1 FBXL13 FBXL14 FBXL16 FBXO34 FBXO42 FBXO47 FCER2 FCGBP FER1L5 FER1L6 FEZ2 FGD6 FGF12 FGF18 FGFR2 FHAD1 FHIT FHOD3 FIG4 FILIP1L FKBP5 FLG FLRT2 FLT3 FLT4 FMN1 FMN2 FMR1NB FOCAD FOXK2 FOXN1 FOXN3 FOXP1 FOXP2 FOXRED1 FREM3 FRK FRMD3 FRMD4A FRMD7 FSIP1 FSTL4 FSTL5 FTCD FURIN FUT9 FXN FXYD2 FYN G3BP2 GABARAPL2 GABBR2 GABRA2 GABRA3 GABRB1 GABRB3 GABRG3 GALM GALNT13 GALNT17 GALNT18 GALNT7 GALNT9 GALR1 GAPVD1 GAS6 GASK1A GCOM1 GDAP1 GET4 GFI1B GFOD1 GFPT2 GFRA2 GFY GGTLC1 GHR GLB1L2 GLB1L3 GLI2 GLIS1 GLIS3 GLRA2 GLRA3 GLTP GLYCTK GMDS GMEB2 GNA14 GNA15 GNAI1 GNAL GNAQ GNG12 GNG4 GNG7 GNGT1 GNPTAB GOLGA3 GP6 GPATCH2 GPC5 GPC6 GPHN GPR137B GPR141 GPR149 GPR156 GPR157 GPR158 GPR35 GRAMD1B GRAMD4 GRHL3 GRID1 GRIK2 GRIK3 GRIK4 GRIN1 GRIN2A GRIN3A GRK1 GRK5 GRM2 GRM4 GRM5 GRM7 GSE1 GSG1L GSTCD GTF2H5 GTPBP4 GUCA2A GUCY1A2 GXYLT1 GZMM HACD2 HAUS2 HBM HCN2 HDAC9 HECTD4 HECW1 HELZ HELZ2 HERC2 HEXA HIVEP3 HKDC1 HMCN2 HMGCLL1 HNMT HOXC6 HPCAL1 HPSE2 HRCT1 HRH1 HS2ST1 HS3ST5 HSD17B11 HSD17B12 HSD17B14 HSD17B3 HSD17B7 HSF1 HSPA12A HSPBP1 HTRA3 HUNK ICA1 IDH3B IDO2 IDUA IFFO2 IFITM3 IFNGR2 IFT140 IFT54 IFT81 IGF1 IGSF9B IKZF2 IL16 IL17RA IL18RAP IL1R2 IL1RAPL2 IL23R ILRUN IMMP2L ING5 INO80 INPP4B INPP5A INPP5D INSIG2 INSR INTS12 IP6K1 IPCEF1 IPO11 IQCH IQCJ IQCJ-SCHIP1 IQSEC3 IRAG2 IRAK2 ITGA3 ITGA9 ITGAE ITGAV ITIH2 ITPR2 ITSN2 IVD JAK2 JAKMIP1 JAKMIP3 JPH2 KALRN KANSL1 KATNIP KAZN KCNA2 KCNAB1 KCNAB2 KCNB2 KCNG2 KCNH7 KCNIP4 KCNJ16 KCNJ6 KCNK10 KCNK2 KCNK3 KCNMA1 KCNMB2 KCNN2 KCNN3 KCNQ1 KCNQ2 KCNS3 KCNT2 KDM2A KDM3A KDM4C KHDC1 KIAA0232 KIAA0753 KIAA0930 KIAA1549L KIF13A KIF17 KIF1A KIF25 KIF26A KIF26B KIF2A KIF3B KIF4A KIF5B KIFAP3 KIR3DL1 KIRREL3 KISS1 KLF13 KLF7 KLF9 KLHDC1 KLHDC4 KLHL1 KLHL17 KLHL18 KLHL27 KLHL32 KLK6 KLRD1 KMT5B KNDC1 KRTAP10-4 KRTAP10-6 KRTAP2-4 KRTAP4-3 KRTAP5-7 LAMA2 LAMA5 LAMP1 LARS2 LAT2 LCE1E LCE3B LCE3C LCT LDLRAD3 LDLRAD4 LGR5 LGR6 LHFPL2 LHFPL3 LHPP LIMK2 LINGO1 LINGO2 LIPI LMCD1 LMF1 LMF2 LMLN LMO2 LMX1B LONP2 LPA LPCAT1 LRBA LRCH3 LRCOL1 LRFN5 LRP1 LRP1B LRP2 LRP5 LRP8 LRRC14B LRRC17 LRRC23 LRRC26 LRRC27 LRRC36 LRRC37A3 LRRC4C LRRC7 LRRIQ1 LRRK2 LUZP2 LY75 LY75-CD302 LY96 LZTFL1 MACF1 MACROD2 MAD1L1 MADCAM1 MAEA MAGEA4 MAGEC1 MAGI1 MAGI2 MAGI3 MALRD1 MAML2 MAN1A2 MAN1B1 MAN2B2 MAP2K1 MAP2K2 MAP3K13 MAP3K4 MAP3K7CL MAP9 MAPKAP1 MARK4 MARVELD2 MASP2 MAST3 MBNL2 MBNL3 MBP MCCC1 MCF2L MCF2L2 MCTP2 MDFI MDGA2 MECOM MED15 MED16 MED27 MEGF11 MEGF6 MEIOB MEOX2 MERTK METTL16 METTL21A METTL22 METTL25B MFSD8 MGAM MGAT4C MGAT5B MICAL2 MICAL3 MICU3 MID2 MIMS1 MINK1 MIOX MKLN1 MKRN2 MLC1 MMP20 MMP26 MMS22L MON1A MOXD1 MPPED1 MPPED2 MRGPRX1 MROH1 MROH5 MRPL11 MRPL28 MRPS22 MRPS35 MRTFA MSH2 MSH3 MSH4 MSH6 MSI1 MSI2 MSR1 MSRA MSRB3 MTA1 MTCH2 MTERF3 MTNR1A MTO1 MTSS1 MTTP MTUS1 MUC1 MUC12 MUC13 MUC16 MUC19 MUC2 MUC3A MUC4 MUC5AC MUSK MXRA5 MYBL2 MYCBP2 MYH10 MYH14 MYL12B MYLK MYLK4 MYO16 MYO18B MYO1D MYO7A MYOM1 MYOM2 MYRIP MYT1 MYT1L NAALADL2 NAB1 NACC2 NAV2 NBAS NBDY NBN NBPF3 NCAM2 NCAPG2 NCEH1 NCK2 NCKAP5 NCOR2 NCS1 NDEL1 NDOR1 NDUFA12 NEB NECTIN1 NECTIN3 NEDD4L NEGR1 NELFB NELL1 NELL2 NEU4 NFATC1 NFATC2 NFE2L2 NFIA NFIC NGEF NID1 NINL NKAIN2 NKAIN3 NKD2 NLGN1 NLGN4X NLRP12 NME4 NME7 NMNAT3 NMRK2 NMT2 NOC4L NOL10 NOL4L NOP14 NOS1 NOS3 NOTCH1 NPAS1 NPAS3 NPHP4 NPHS1 NPSR1 NPTXR NR3C2 NRDC NRG1 NRG3 NRK NRXN2 NRXN3 NSF NSMCE2 NSRP1 NT5C1A NT5C2 NTF3 NTM NTS NUDC NUMB NUP160 NUP62CL NUP93 NUTM1 NXN NXPH1 OCA2 OGDH OGDHL OGFOD3 OLFM1 ONECUT2 OPCML OPRL1 OPRM1 OPTC OR2T1 OR2T6 OR3A2 OR4K14 OR5B3 OR8U1 OR9G1 OR9Q1 ORM1 ORM2 OSBPL10 OSBPL5 OSBPL8 OSBPL9 OSCAR OTOF OTUD7A P2RX1 P2RX5 PACS1 PACS2 PAIP1 PAK1 PAK2 PAK5 PALD1 PALM PAM16 PANK4 PARD3B PARD6B PARP10 PATJ PATL1 PAX8 PBRM1 PBX3 PCBP3 PCCA PCDH11X PCDH15 PCGF3 PCLO PCMT1 PCMTD2 PCNT PCNX4 PCSK5 PCSK6 PDCD6 PDE10A PDE11A PDE1A PDE1C PDE2A PDE3A PDE4D PDE4DIP PDE6B PDE9A PDGFD PDLIM2 PDZD2 PDZK1IP1 PEAK3 PEBP4 PELI2 PEPD PERM1 PEX26 PEX5 PEX5L PFKFB3 PFKP PGAM5 PGAP4 PGAP6 PGBD2 PGBD5 PGCKA1 PHACTR1 PHACTR2 PHF2 PHF21B PHF3 PHKG2 PHRF1 PHYHIPL PIAS4 PIEZO1 PIEZO2 PIGN PIGQ PIGX PIGZ PIK3R1 PINX1 PITPNM1 PIWIL1 PJA2 PKD1 PKD1L3 PKHD1 PKHD1L1 PKNOX1 PLA2G4A PLA2G6 PLA2R1 PLAT PLAUR PLB1 PLCB1 PLCG2 PLCL1 PLCL2 PLD3 PLD5 PLEK2 PLEKHA2 PLEKHA7 PLEKHG4B PLG PLPP1 PLPP2 PLSCR2 PLXNA4 PLXNB2 PMS1 PNKD PNKP PNPLA7 POF1B POLB POLH POLN POLR3B POLR3G POR PPEF2 PPFIBP2 PPIP5K1 PPM1B PPM1L PPM1M PPP1R12A PPP1R7 PPP2R2A PPP2R2C PPP3CA PPP6R2 PRDM11 PRDM15 PRDM16 PRDM6 PRELID2 PREP PREX1 PRH1 PRIM2 PRKAR1B PRKCA PRKCB PRKCH PRKCZ PRKG1 PRKN PRKRIP1 PRMT2 PROZ PRPF40B PRPSAP1 PRR5L PRRX1 PRRX2 PRSS33 PRUNE2 PSD3 PSG5 PSMD1 PSMF1 PSTK PTCRA PTDSS2 PTH2R PTK2 PTK2B PTP4A3 PTPN4 PTPN6 PTPN9 PTPRA PTPRD PTPRF PTPRH PTPRM PTPRN2 PTPRR PTPRT PTRH1 PUM3 PUS7L PXDN PXDNL PXMP2 PXT1 PYGL QTGAL RAB11FIP3 RAB1A RAB2A RAB31 RAB40C RAB5A RABEP1 RABEP2 RABGAP1L RABL3 RAC2 RAD17 RAD51B RAD51C RAD54L2 RAD9A RAI14 RALGAPA2 RAP1GAP2 RAPGEF4 RAPGEF6 RASA3 RASGEF1C RASGRF2 RASSF2 RBBP8NL RBCK1 RBFOX1 RBFOX3 RBM6 RBMS2 RBMS3 RBPJ RBPMS RCHY1 RCL1 RDH13 RECQL4 REDIC1 RELB RER1 RERE RFC1 RFLNA RFPL4AL1 RFX2 RFX8 RGL1 RGPD8 RGS12 RGS17 RGS6 RGS7 RGS7BP RHBDL3 RHEX RHOA RIC3 RIMBP2 RIMS4 RIN3 RIPK1 RIPOR2 RNF103-CHMP3 RNF128 RNF13 RNF139 RNF170 RNF182 RNF208 RNF212 RNF213 RNF214 RNF224 RNF38 RNGTT ROBO1 ROBO2 ROCK2 ROR2 RORA RP1 RPA3 RPH3AL RPL13 RPL28 RPN1 RPRD1B RPS10-NUDT3 RPS6KA2 RPTOR RRBP1 RSPH10B RSRC1 RTEL1 RTN1 RTN4IP1 RTN4R RUBCN RUFY1 RUFY4 RUNX1 RUNX2 RUSC2 RXRA RYR1 RYR2 RYR3 SACK1F SAGE1 SAMD1 SAMD12 SAMD3 SAMD5 SAMM50 SAP130 SARDH SART1 SASH1 SBF2 SBNO2 SCAP SCARA5 SCARB1 SCFD2 SCG5 SCN9A SCNN1A SCTR SCUBE1 SCYL2 SDC2 SDC3 SDCCAG8 SDK1 SDK2 SEC14L1 SEC23A SEC24A SEC62 SEH1L SEL1L2 SELENOI SEMA3A SEMA3E SEMA4D SEMA6D SENP7 SERAC1 SERINC2 SERINC5 SERPINE3 SESN1 SETBP1 SETDB2 SF3A3 SGCD SGK3 SGPL1 SGSM2 SH3BGRL SH3BP4 SH3BP5 SH3GL2 SH3TC1 SHANK1 SHANK2 SHANK3 SHC2 SHC3 SHISA5 SHISA9 SHTN1 SIMC1 SIPA1L2 SIRAL1 SKAP2 SLA2 SLAIN1 SLC10A7 SLC12A1 SLC12A6 SLC12A7 SLC12A8 SLC15A4 SLC16A2 SLC17A5 SLC19A1 SLC1A2 SLC22A12 SLC22A2 SLC22A24 SLC24A3 SLC25A18 SLC25A21 SLC25A24 SLC25A26 SLC25A41 SLC25A48 SLC26A3 SLC27A5 SLC27A6 SLC2A14 SLC2A5 SLC2A9 SLC30A10 SLC30A8 SLC30A9 SLC34A3 SLC35F1 SLC35F3 SLC37A1 SLC37A3 SLC38A9 SLC39A11 SLC39A8 SLC41A2 SLC44A5 SLC45A1 SLC45A4 SLC4A8 SLC5A10 SLC5A11 SLC66A2 SLC67A1 SLC6A12 SLC6A2 SLC6A3 SLC7A1 SLC8A1 SLC9A1 SLC9A3 SLC9A9 SLCO3A1 SLIT3 SLK SMAD1 SMARCC1 SMCP SMOC1 SMOC2 SMU1 SMYD3 SNTB2 SNTG2 SNX25 SNX29 SNX30 SNX9 SOAT1 SOCS7 SOD2 SORBS2 SORCS2 SORCS3 SOS1 SOX5 SPAAR SPAG16 SPATA13 SPATA18 SPATA3 SPATA31H1 SPATC1 SPATC1L SPEF2 SPI1 SPINK14 SPIRE1 SPIRE2 SPNS3 SPOCD1 SPOCK1 SPOCK3 SPON2 SPRED2 SPTB SPTLC3 SQLE SRBD1 SREBF1 SRGAP3 SRL SRP54 SRP68 SRR SRSF9 SSC5D SSH1 SSNA1 SSU72 SSUH2 ST14 ST18 ST3GAL3 ST6GALNAC5 ST7 STAG2 STEAP2 STK11 STK32B STK32C STKLD1 STOML3 STON2 STPG3 STX8 SUCLG2 SUCO SUGCT SULF2 SULT2B1 SUMF1 SUMO3 SUN1 SUN2 SVEP1 SVOPL SWAP70 SYK SYN2 SYN3 SYNDIG1 SYNE3 SYNJ2BP SYNJ2BP-COX16 SYNM SYNPR SYT1 SYT16 SYT2 TAF13 TAF3 TAF4 TAFA1 TAFA5 TANK TARBP1 TAS2R14 TAS2R43 TAX1BP1 TBC1D1 TBC1D16 TBC1D22A TBC1D30 TBC1D5 TBCA TBCD TBCE TBL2 TCEA3 TCERG1L TCF20 TCF25 TCF3 TCF7L1 TDRD12 TECRL TECTA TENM2 TENM4 TENT5D TERT TES TEX22 TEX29 TEX35 TFDP1 TG TGS1 THAP4 THBS2 THEMIS2 THNSL2 THOP1 THRAP3 THSD4 TIAM1 TIAM2 TIMM13 TIPIN TJP1 TJP2 TJP3 TKFC TLCD5 TLL1 TLL2 TLN2 TLR9 TM9SF2 TMCO1 TMED10 TMEFF2 TMEM108 TMEM120A TMEM120B TMEM132B TMEM132C TMEM132D TMEM14A TMEM163 TMEM178B TMEM18 TMEM203 TMEM210 TMEM212 TMEM213 TMEM243 TMEM255B TMEM266 TMEM45B TMEM50B TMEM64 TMEM67 TMEM72 TMEM87B TMEM91 TMIGD3 TMLHE TMPRSS15 TMPRSS2 TMPRSS6 TMPRSS9 TNFSF13B TNKS TNNI3 TNNT1 TNRC6B TNS1 TNS3 TOLLIP TOP1MT TOP3A TOPAZ1 TOX2 TP73 TPCN2 TPK1 TPO TPPP TPRN TPSD1 TRAF6 TRAPPC12 TRAPPC8 TRAPPC9 TRDN TRHR TRIM2 TRIM33 TRIM5 TRIM54 TRIM67 TRIO TRIOBP TRPC4 TRPM2 TRPM3 TRPM7 TRPS1 TRPV3 TSGA10 TSHZ2 TSLIG1 TSNARE1 TSNAXIP1 TSPAN8 TSPEAR TTC16 TTC21B TTC33 TTC7B TTLL10 TTLL11 TTLL8 TTN TUBB4B TULP4 TUSC3 TWF2 TWIST2 TXNDC16 TXNRD2 TYK2 U2AF2 U2SURP UBE2QL1 UBE3C UBE3D UBXN8 UCKL1 UCN3 UGT8 ULK4 UMAD1 UNC13C UNC5A UNC5C UNC5D UNC80 UNC93A UPP2 USF3 USP14 USP20 USP37 USP4 USP47 USP7 UST UTP4 UTS2B VAT1 VAT1L VAV2 VCX3B VDR VEPH1 VGLL4 VIPR2 VMAC VPS13B VPS16 VPS50 VPS53 VSIG4 VSTM1 VSTM2L VTA1 VWA2 VWA5B2 VWC2 WAPL WDPCP WDR25 WDR27 WDR37 WDR41 WDR45B WDR70 WDR82 WDR86 WIPF1 WNK1 WNK2 WNT5B WWOX XDH XIRP2 XKR6 XKR9 XPR1 XXYLT1 XYLB XYLT1 YBEY YPEL1 YTHDC2 ZACN ZAN ZBED8L ZBTB43 ZBTB8A ZC3H12B ZC3H18 ZC3HAV1 ZCCHC17 ZDHHC11B ZDHHC15 ZFHX3 ZFP64 ZFPM1 ZFPM2 ZFR2 ZFYVE28 ZMAT4 ZNF112 ZNF143 ZNF236 ZNF254 ZNF331 ZNF33A ZNF383 ZNF385B ZNF385D ZNF407 ZNF415 ZNF423 ZNF503 ZNF511-PRAP1 ZNF516 ZNF536 ZNF543 ZNF565 ZNF573 ZNF605 ZNF611 ZNF618 ZNF627 ZNF675 ZNF676 ZNF681 ZNF683 ZNF718 ZNF737 ZNF778 ZNF81 ZNF831 ZNF862 ZNF880 ZNF99 ZP3 ZPLD1 ZSCAN32 ZSCAN5A ZZEF1

Column: 41467_2020_20236_MOESM5_ESM.xlsx-NGS_SV_gene-Unnamed_6
Caption: Next, we examined genes associated with the identified SVs. We found **2**  Supplementary Data 2
Genes (1659): A2ML1 A4GALT AAGAB ABCA1 ABCA13 ABCA6 ABCA7 ABCC11 ABCC9 ABCD2 ABCD3 ABCG1 ABCG2 ABLIM2 ACADS ACBD6 ACOT13 ACOXL ACSL3 ACSL5 ACSM3 ACSS2 ACTG2 ACVR1 ACVR1C ADAM12 ADAM15 ADAM22 ADAMTS12 ADAMTS3 ADAMTS6 ADAMTSL1 ADAMTSL2 ADAMTSL3 ADARB1 ADARB2 ADCY8 ADGRA3 ADGRE2 ADGRE3 ADGRE5 ADGRF3 ADGRL2 ADGRL4 ADGRV1 ADH4 ADORA2B ADPRHL1 ADRA1B AFAP1 AFF1 AFF4 AFG2A AGAP1 AGPAT4 AGPAT5 AGPS AGRN AHCTF1 AHNAK2 AIRIM AK2 AK8 AKAP6 ALDH1A1 ALDH1A3 ALDH1L2 ALDH3A2 ALDH4A1 ALDH5A1 ALK ALLC AMER2 AMPH ANGPT1 ANK2 ANKMY1 ANKRD10 ANKRD24 ANKRD30A ANKRD30B ANKRD30BL ANKRD33B ANKRD36C ANKRD42 ANKRD55 ANKRD7 ANLN ANO5 ANP32B ANTXR2 AP2A2 AP3S1 APBA2 APBB1IP APBB2 APCDD1 APOL1 APOL4 APP ARHGAP11B ARHGAP19 ARHGAP20 ARHGAP24 ARHGAP25 ARHGAP27 ARHGAP32 ARHGEF18 ARHGEF5 ARID4B ARIH2 ARL15 ARL17B ARSB ASAP2 ASCC2 ASH1L ASIC2 ASIP ASRGL1 ASTN2 ATAD2B ATP11A ATP2B2 ATP2B4 ATP6V0E2 ATP6V1A ATP6V1E1 ATP8A2 ATP8B1 ATP9B ATR ATRNL1 ATXN7L1 AVEN AVL9 AZIN2 B4GALNT2 BABAM2 BACH1 BACH2 BAHCC1 BANK1 BAZ2A BBS9 BCAR3 BCCIP BCKDHB BCL11A BCL11B BCL2L13 BDP1 BICC1 BICD1 BMP2K BMP8A BMPR1A BMS1 BORCS5 BORCS8-MEF2B BPGM BPHL BPTF BRF1 BRI3BP BSPRY BTBD7 BZW1 C11orf58 C12orf75 C13orf42 C14orf39 C17orf58 C1QTNF9 C1QTNF9B C1R C2CD2 C9orf152 CACNA1B CACNA1C CACNA2D1 CACNB2 CACNG7 CADM2 CALCOCO2 CALCR CALCRL CALN1 CAMK1D CAMK4 CAMKMT CAP2 CAPRIN1 CARD10 CARD16 CARD18 CARM1 CARMIL1 CASP8 CAST CASTOR2 CATSPER2 CATSPERD CATSPERE CATSPERT CAV2 CBX3 CCBE1 CCDC117 CCDC12 CCDC136 CCDC146 CCDC15 CCDC169 CCDC169-SOHLH2 CCDC171 CCDC178 CCDC187 CCDC200 CCDC3 CCDC32 CCDC57 CCDC66 CCL26 CCN2 CCND3 CCNY CCPG1 CCSER1 CD109 CD55 CD96 CDA CDC42BPA CDC5L CDCA2 CDH12 CDH13 CDH18 CDH23 CDH26 CDH7 CDK12 CDK14 CDK15 CDKAL1 CEACAM3 CECR2 CELA3B CELF5 CENPP CEP131 CEP43 CEP85L CERS3 CERS6 CFAP221 CFAP276 CFAP299 CFAP418 CFAP46 CFAP74 CFAP77 CFAP91 CFDP1 CGAS CHCHD3 CHD2 CHD7 CHD9 CHLSN CHN1 CHN2 CHPT1 CHRNA3 CHRNA7 CHRNB4 CIMAP2 CIMIP6 CLCC1 CLCN5 CLCNKB CLDN12 CLEC17A CLEC19A CLEC6A CLIC4 CLIC5 CLN8 CLOCK CLSTN2 CLVS1 CMSS1 CMYA5 CNBD1 CNOT1 CNOT10 CNOT2 CNOT4 CNTN1 CNTN4 CNTN5 CNTNAP2 CNTNAP4 COL22A1 COL24A1 COL26A1 COL27A1 COL4A1 COL5A1 COP1 COQ2 COX16 COX7A2 CPB1 CPEB1 CPED1 CPNE4 CPNE7 CPQ CPVL CPXM2 CRB1 CREB3L1 CREB5 CREBL2 CREBRF CREG2 CRMP1 CROCC CRPPA CRTC1 CRTC3 CRYBG1 CRYL1 CSF1R CSMD1 CSMD3 CSNK1G1 CSNK2A2IP CTBP2 CTDP1 CTIF CTNNA2 CTNNA3 CTNND2 CUL4A CUX1 CWC25 CYP11B1 CYP17A1 CYP2B6 CYP4A11 CYP4A22 CYP4F12 CYTH3 DAB1 DAB2IP DACH2 DACT2 DAPL1 DCAF6 DCC DCDC1 DCDC2C DCK DCLK1 DCLK2 DCPH1 DDB1 DDTL DEAF1 DENND1B DENND2B DEPDC1B DEPDC5 DEUP1 DGCR2 DGKB DGKG DHX32 DHX57 DIP2C DIS3L2 DISC1 DKK2 DLGAP1 DLGAP2 DMGDH DMKN DMPK DMXL2 DNAAF9 DNAH12 DNAH14 DNAH17 DNAH5 DNAH6 DNAH8 DNAJC24 DNAJC7 DNHD1 DNM3 DOCK5 DOCK7 DOCK9 DOK7 DPP10 DPP6 DPYSL3 DRD3 DRICH1 DSC1 DSCAM DSE DST DSTYK DTD1 DTX1 DUT DUX4 DYNC2H1 DYNC2I2 E2F7 ECHDC1 ECSCR EDARADD EDIL3 EDNRB EEF1A2 EFCAB3 EFCAB6 EGLN1 EGLN3 EIF2D EIF2S1 EIF4EBP1 EIPR1 ELAPOR1 ELMO1 ELOVL2 EMC3 EML1 ENAH ENO4 ENOPH1 ENPEP EP400 EPHA10 EPHA5 EPHB1 EPSTI1 ERBB4 ERBIN ERC1 ERG ERICH1 ERO1B ERV3-1 ESRRG EVC2 EXD3 EXOC2 EXOC4 EYS F10 FAIM2 FAM110B FAM110D FAM117A FAM120B FAM135B FAM13A FAM174B FAM184A FAM193A FAM20B FAM20C FAM217A FAM81A FAN1 FANCD2 FANK1 FARSB FASTKD1 FAT1 FAT3 FBLN1 FBXW8 FCER2 FCGBP FCGR2A FCGR3A FEZ1 FGD6 FGF12 FGF13 FGF14 FGF3 FGL1 FHIP1A FHIT FILIP1L FKBP15 FKBP5 FKBP9 FLT4 FMN1 FMN2 FNDC1 FOXJ3 FOXN1 FOXO3 FOXP1 FPGT-TNNI3K FRAS1 FREM3 FRRS1L FRYL FSIP1 FSTL4 FSTL5 FXN FYB2 FZR1 GABBR2 GABRB3 GABRG1 GABRR1 GALNT10 GALNT13 GALNT14 GALNT18 GALNTL6 GASK1A GCNT1 GCSH GEMIN5 GFRA1 GGA2 GHR GIGYF2 GLB1L3 GLCE GLI2 GLIS3 GLRA2 GLRA3 GMDS GML GNA14 GNAI1 GNG2 GNG7 GNGT1 GNS GOLGA6L2 GOLPH3L GOLT1A GPATCH1 GPC5 GPC6 GPCPD1 GPD1L GPHN GPI GPR143 GPR149 GPR156 GPR26 GPR55 GRID1 GRID2 GRIK2 GRIK4 GRIN1 GRIN3A GRIP1 GRK1 GRK5 GRM4 GRM5 GRM7 GRM8 GRTP1 GSE1 GSG1L GSTM2 GSTM4 GSTT4 GTF2A1 GTF2A1L GUCY1A2 GULP1 GXYLT1 GYPE GZMH HACD2 HACE1 HCN1 HCN2 HEATR5A HECW1 HERC2 HFE HFM1 HHAT HIGD1A HIP1 HIVEP2 HK2 HKDC1 HLA-B HLA-DPB1 HLA-DRB5 HMCN2 HMGB1 HNRNPM HORMAD1 HP HPD HPSE HS3ST2 HS3ST4 HSF2BP HTR2C HTR5A HUNK IARS2 IBTK ICA1 IDO1 IFITM2 IFT52 IFT81 IFT88 IGF2BP2 IGSF10 IL13RA2 IL18R1 IL1RAP IL2RA IL33R IMMP2L IMPG1 ING5 INO80 INPP4B INSR INTS9 INVS IQCJ IQCJ-SCHIP1 IQGAP3 IRS2 ISM1 ITGA1 ITGA11 ITGA4 ITGA9 ITPR2 JAKMIP3 JAZF1 KALRN KANK2 KANK4 KANSL1 KAT2A KAZN KCNB2 KCND2 KCNE4 KCNH7 KCNIP1 KCNIP4 KCNJ12 KCNJ15 KCNJ6 KCNK1 KCNK2 KCNMA1 KCNMB2 KCNN2 KCNN3 KCNS3 KCTD16 KCTD3 KCTD8 KDM4C KDM4E KDM7A KIAA0825 KIAA1549L KIAA1614 KIAA1671 KIAA1958 KIF13A KIF16B KIF27 KIF3B KIF5C KIFBP KIN KIR2DL1 KIR2DL4 KIR3DL1 KIRREL3 KIT KLF12 KLHDC1 KLHL27 KLHL3 KLK5 KLKB1 KMT2C KMT5B KRT18 KRTAP10-2 KRTAP10-4 KRTAP10-6 KRTAP10-7 KRTAP10-9 KRTAP2-1 KRTAP4-6 KRTAP4-7 KRTAP4-8 KRTAP5-11 KRTAP9-6 KSR2 LAMA2 LAMA3 LAMC2 LARGE1 LAX1 LEPR LGI1 LGR6 LHFPL2 LHX9 LILRA2 LILRB1 LILRB2 LILRB3 LIMD1 LINGO1 LINGO2 LMF1 LMTK1 LONP2 LOXHD1 LOXL4 LPIN1 LPIN2 LPP LRMDA LRP1B LRP5 LRRC2 LRRC23 LRRC27 LRRC4C LRRC69 LRRN1 LRRN4 LSAMP LTBP1 LUZP2 LVRN LY96 LYPD8 MACROD2 MAD1L1 MAFA MAGI2 MAGT1 MALRD1 MAMDC2 MAMLD1 MAP2K3 MAP3K13 MAP3K15 MAP3K7 MAP4K4 MAPK14 MAPK6 MAPRE2 MAPT MARVELD2 MASP2 MAST2 MAST3 MBNL2 MBP MCM3AP MCM8 MCTP2 MCUB MDFI MDGA2 MDH1 ME3 MECOM MED12L MED27 MEF2B MEF2C MEI1 MEI4 METAP1D METTL21A METTL22 MFAP3 MGA MGAM MGAT4C MGAT5 MGLL MICA MICAL2 MICAL3 MICB MICU3 MIMS2 MIPOL1 MITF MLIP MLLT10 MLLT3 MLPH MMP16 MMP20 MMP26 MOB1B MOBP MOXD1 MPPED1 MPRIP MROH1 MRPS5 MSH2 MSH3 MSI1 MT-ATP6 MT-CO1 MT-CO2 MT-CO3 MT-CYB MT-ND1 MT-ND3 MT-ND4 MT-ND5 MT-ND6 MTAP MTBP MTCH2 MTCP1 MTMR7 MTRES1 MTUS2 MUC12 MUC16 MUC19 MUC2 MUC3A MUC6 MXD1 MXRA8 MYBL2 MYCT1 MYO16 MYO3A MYO5C MYO7A MYO9A MYOM1 MYOM3 MYT1L N4BP1 NAA15 NAALADL2 NACC2 NALF1 NANOG NAV2 NAV3 NBEA NBEAL1 NBPF1 NBPF3 NCALD NCAM1 NCBP3 NCKAP5 NDC80 NDRG2 NDST1 NDST3 NDUFA10 NDUFA12 NDUFA13 NEDD4L NEGR1 NELFB NELL2 NF1 NFIB NFU1 NHP2 NHS NHSL1 NHSL2 NIBAN1 NIPA1 NKAIN2 NKIRAS2 NLGN4X NLGN4Y NLRP1 NLRP3 NMRK2 NOCT NOL10 NOL11 NOL4 NOPCHAP1 NOS1AP NOTCH1 NOTO NOX4 NPAS1 NPAS3 NPEPL1 NPLOC4 NPR3 NR2E3 NRCAM NRG1 NRG2 NRG3 NRK NRP1 NRXN1 NRXN3 NSG1 NSMCE2 NSRP1 NT5DC4 NT5M NTM NUB1 NUBPL NXNL2 NXPH1 ODF4 OLA1 OLFM2 OPRM1 OR12D2 OR2T7 OR3A2 OR4N2 OR51A4 OR5H14 OR5V1 OR8A1 OR8G1 OSBPL10 OSBPL1A OSBPL8 OTOGL OTUD7A OVCH1 OXR1 P4HA1 PACC1 PACSIN2 PADI4 PAK4 PAK5 PALM2AKAP2 PAM PAN3 PAPPA2 PARD3B PARP16 PARP4 PARVB PATJ PBRM1 PBX1 PCBP3 PCDH11X PCDH11Y PCDH15 PCGF6 PCMTD1 PCMTD2 PCNX1 PCNX2 PCSK5 PCSK6 PCSK7 PDCL3 PDE1A PDE1C PDE4B PDE4D PDE7B PDGFD PDLIM3 PDLIM5 PDPR PDZD2 PDZRN4 PELI2 PEX13 PEX14 PEX26 PFKP PGBD5 PGC PHACTR1 PHACTR2 PHF2 PHF21A PHKG2 PHYHD1 PI16 PI4K2B PIAS1 PIAS4 PID1 PIGN PIGU PIK3CB PIP5K1B PITPNC1 PKD2L1 PKD2L2 PKHD1 PKHD1L1 PKP2 PKP4 PLA2R1 PLB1 PLCB1 PLCG2 PLCH1 PLCL1 PLD5 PLEKHA7 PLEKHB2 PLEKHO2 PLIN4 PLPP1 PLPP4 PLSCR2 PLSCR4 PLTP PLXDC2 PLXNA1 PLXNA2 PMEL POLR3E POLR3G POPDC1 POU2F2 POU6F2 PPFIA1 PPFIA2 PPFIBP2 PPM1B PPP1R12B PPP1R12C PPP1R13L PPP1R1C PPP2R2A PPP2R2B PPP2R2C PPP2R5A PPP2R5C PPP3CA PPP3R1 PPP6R3 PRAMEF18 PRB2 PRDM11 PRDM5 PRDX1 PRH1 PRIM2 PRKAR1B PRKCA PRKCB PRKRIP1 PRKX PRP4K PRPSAP2 PRR5L PRRC2B PRSS12 PRSS38 PRSS51 PRSS55 PSD3 PSG8 PSMD1 PTAFR PTH2R PTK2 PTPN14 PTPN2 PTPN9 PTPRA PTPRD PTPRE PTPRF PTPRG PTPRJ PTPRN2 PTPRQ PTPRT PXDNL PYGL QKI QRICH2 RAB10 RAB11FIP3 RAB31 RAB37 RAB3IP RAB6C RAB6D RABGAP1L RABGEF1 RAD51B RAD52 RAF1 RALGPS1 RANBP1 RAP1GAP2 RARRES1 RARS2 RASA3 RASAL1 RASGEF1A RASGEF1B RBFOX1 RBMS2 RBMS3 RBPJ RBPMS RDX REC114 REDIC1 REG3A REG3G RELB RELN RETSAT REV1 RFC1 RGS17 RGS6 RGS7 RHCE RHD RHOA RHPN2 RIMBP2 RIMS1 RIPOR2 RMI2 RMND1 RMND5B RNASEH2B RNF115 RNF144B RNF150 RNF2 RNF38 RNGTT ROBO1 ROBO2 ROCK2 ROPN1 ROPN1B RPH3AL RPIA RPN1 RPN2 RPS27L RPS9 RPTOR RRAS2 RSPH14 RSRC1 RSRC2 RSRP1 RTN4R RUBCN RUNX1 RWDD2B RYBP RYK RYR1 RYR2 S1PR4 SAGE1 SAMD11 SAMD12 SAMD3 SAP130 SATB2 SBF2 SCAI SCAP SCAPER SCARA5 SCML4 SCN2A SCNN1A SCTR SDC2 SDF4 SDK1 SDK2 SEC14L5 SEC24A SEC63 SELENOI SEMA3A SEMA3E SEMA5A SEMA6A SERAC1 SERPINF2 SET SF3A3 SFRP4 SFTPA1 SFTPA2 SGCD SGCZ SGIP1 SGSM3 SH2D1A SH3BGRL SH3BP2 SH3GL2 SH3RF3 SH3TC2 SHANK2 SHC2 SHISA5 SHISA6 SHISAL2A SHROOM2 SHTN1 SIGLEC11 SIMC1 SKA3 SLA2 SLC10A2 SLC10A7 SLC12A1 SLC12A7 SLC12A8 SLC14A2 SLC15A5 SLC16A10 SLC17A9 SLC1A1 SLC1A2 SLC20A2 SLC22A16 SLC22A2 SLC25A24 SLC25A26 SLC25A37 SLC25A48 SLC25A5 SLC26A8 SLC29A4 SLC2A12 SLC2A14 SLC2A9 SLC30A10 SLC35A1 SLC35F3 SLC39A8 SLC41A3 SLC44A5 SLC4A10 SLC4A4 SLC4A8 SLC5A11 SLC8A1 SLC9A2 SLC9A3 SLCO1B3 SLCO1C1 SLCO6A1 SLIT2 SLIT3 SMAD1 SMAD3 SMARCA2 SMC1B SMG1 SMG6 SMOC2 SMPD4 SMYD3 SNRNP27 SNRPN SNTB1 SNTG1 SNTG2 SNX13 SNX24 SNX25 SNX7 SNX8 SORBS1 SORCS2 SOX5 SOX6 SP100 SPAG16 SPAG9 SPANXN1 SPANXN2 SPATA17 SPATA7 SPATC1 SPECC1L SPEF2 SPINK14 SPINK5 SPIRE1 SPIRE2 SPMIP4 SPMIP7 SPOCK1 SPOCK3 SPRED2 SPRR2B SPTB SPTBN1 SPTBN4 SPTLC3 SQSTM1 SRGAP1 SRPK2 SSBP2 SSH2 SSUH2 ST3GAL3 ST6GALNAC5 ST7 ST8SIA1 ST8SIA5 STAB2 STAG2 STEAP2 STK31 STK38L STK39 STON1 STON1-GTF2A1L STON2 STX8 STYK1 STYXL1 SUCLG2 SULF1 SUMF1 SVEP1 SVIL SVOP SVOPL SYN2 SYN3 SYNJ2BP-COX16 SYNM SYNPO2L SYPL1 SYT14 SYT17 SYT2 SYT9 SZT2 TAB2 TACC1 TAF4 TAFA2 TAFA4 TAFA5 TAMALIN TARBP1 TAS2R14 TAX1BP1 TBC1D12 TBC1D16 TBC1D4 TBC1D5 TBCA TBCD TBCE TBL1X TBX20 TCERG1L TCF7L1 TCOF1 TDG TDRD5 TDRKH TENM2 TENM3 TENM4 TEX13D TFIP11 TGFBR3 THADA THRAP3 THRB THSD4 THSD7B TIMP4 TIPIN TJP2 TKFC TLCD3B TLCD4-RWDD3 TLN2 TM4SF19 TMC5 TMCO1 TMED10 TMEM106B TMEM120B TMEM132B TMEM132C TMEM132D TMEM135 TMEM144 TMEM165 TMEM170A TMEM170B TMEM178B TMEM179 TMEM181 TMEM192 TMEM242 TMEM243 TMEM260 TMEM41B TMEM68 TMEM72 TMIGD3 TMLHE TMX2 TNFAIP2 TNFRSF10A TNFRSF21 TNFSF13B TNKS TNN TNNI3K TNR TNS3 TOGARAM2 TOP1MT TOX2 TP63 TPCN1 TPH2 TPK1 TPO TPP2 TPPP TPRG1 TPSAB1 TPSB2 TPST1 TRABD2B TRAPPC8 TRAPPC9 TRERF1 TRHDE TRIM16 TRIM2 TRIM24 TRIM33 TRIM37 TRIM5 TRIM54 TRIM58 TRIM67 TRMT11 TRPC4AP TRPC6 TRPM2 TRPM3 TRPS1 TSBP1 TSC22D1 TSGA10 TSHZ2 TSPAN10 TSPAN11 TSPAN16 TSPAN8 TSPAN9 TSPEAR TTBK2 TTC28 TTC33 TTC34 TTC39B TTC6 TTLL11 TUBB8 TUBB8B TUBGCP2 TULP4 TUSC3 TXNL4B TXNRD2 TXNRD3 TYW1 TYW1B UACA UBE2E3 UBE3D UBQLN1 UBR1 UGGT1 UGGT2 UGT1A10 UGT1A4 UGT1A5 UGT1A6 UGT1A7 UGT1A8 UGT1A9 UIMC1 ULK4 UMODL1 UNC13A UNC5C UNC79 UNC93A UNKL UQCR10 USH2A USP12 USP8 USP9X UTRN VASH2 VAT1 VAV2 VCF2 VDR VIPR2 VIT VPS13B VPS50 VPS53 VSTM1 VSTM4 WBP1L WDFY4 WDPCP WDR25 WDR27 WDR70 WDR89 WFDC9 WIPF2 WLS WNT3 WNT7B XAGE3 XKR4 XKR9 XRCC4 XRN2 YPEL2 YTHDC2 ZBTB20 ZC3H12B ZCCHC24 ZCCHC4 ZDHHC11B ZDHHC14 ZDHHC15 ZDHHC2 ZFP30 ZFPM2 ZFYVE28 ZGRF1 ZHX2 ZHX3 ZMAT4 ZNF100 ZNF117 ZNF12 ZNF124 ZNF138 ZNF143 ZNF160 ZNF185 ZNF268 ZNF273 ZNF28 ZNF311 ZNF320 ZNF33A ZNF33B ZNF385A ZNF385D ZNF415 ZNF429 ZNF44 ZNF462 ZNF468 ZNF488 ZNF490 ZNF534 ZNF536 ZNF568 ZNF573 ZNF595 ZNF618 ZNF623 ZNF627 ZNF665 ZNF681 ZNF701 ZNF708 ZNF71 ZNF713 ZNF714 ZNF717 ZNF718 ZNF730 ZNF761 ZNF83 ZNF831 ZNF888 ZNF91 ZNRF1 ZPBP ZSCAN18 ZSCAN5A ZZEF1

Column: 41467_2020_20236_MOESM5_ESM.xlsx-WERI_TGS_associated_gene-209_SVs-genes_associated_with_retinoblastoma_in_WERI_assembly_from_TGS
Caption: Next, we examined genes associated with the identified SVs. We found **2**  Supplementary Data 2
Genes (209): AATF ABCB11 ADCY2 ADCY5 ADCY8 AHRR AKT3 ALK ANAPC1 ANAPC2 ANKLE2 ANLN ARID3B ASIP ATG5 AURKA B9D2 BAG3 BCL2 BRF1 CAMK2B CANX CBL CCNB3 CCND3 CDC27 CELF1 CENPH CENPI CENPM CEP72 CHMP3 COL18A1 COL4A2 COL4A4 CRTC1 CRTC3 CTNNA1 CTNNA3 CUX1 DCC DDB1 DFFB DNAJB6 EED EFCAB6 EGFR EHMT1 EP400 ERBB3 ESPL1 FAF1 FCER2 FGF12 FGF18 FGFR2 FHIT FLT3 FLT4 FRK GABARAPL2 GHR GLI2 GNAI1 GNAQ GNG12 GNG4 GNG7 GNGT1 GRIN1 GUCA2A HAUS2 HDAC9 HERC2 HSF1 HSPA12A IGF1 IL1R2 ITGA3 ITGAV JAK2 JAKMIP1 KIF2A KIF4A KISS1 KLF7 LAMA2 LAMA5 LAMP1 LIMK2 LRP5 MAD1L1 MAML2 MAP2K1 MAP2K2 MAP3K13 MBP MECOM MINK1 MSH2 MSH3 MSH4 MSH6 MYBL2 MYCBP2 MYL12B MYT1 NAB1 NBN NCAPG2 NCOR2 NDEL1 NFATC1 NFATC2 NFE2L2 NINL NOS1 NOTCH1 NTF3 NTS NUDC NUP160 NUP93 PAK1 PAK2 PAX8 PCNT PDE4D PDGFD PIAS4 PIK3R1 PLA2G6 PLAT PLCB1 PLCG2 POLB POLR3B POLR3G PPP1R12A PPP2R2A PPP3CA PRKCA PRKCB PRKCH PRKCZ PRMT2 PSMD1 PSMF1 PTK2 PTK2B PTPRA RAB1A RAB2A RAC2 RAD17 RAD51C RAD9A RBPJ RCHY1 RELB RFC1 RHOA RIPK1 ROCK2 RORA RPA3 RPS6KA2 RPTOR RTN4R RUNX1 RUNX2 RXRA SDCCAG8 SEH1L SESN1 SHC2 SHC3 SLIT3 SMAD1 SOD2 SOS1 SPI1 SPOCK1 SSNA1 STAG2 STK11 SUN1 SUN2 SYK TCF3 TCF7L1 TERT TFDP1 TLN2 TNFSF13B TNRC6B TOP3A TP73 TRAF6 TUBB4B TXNRD2 TYK2 UCN3 USP4 USP7 UTS2B VDR WNT5B XYLT1

Column: 41467_2020_20236_MOESM5_ESM.xlsx-overlap_gene-Consistent_genes_with_SVs_between_WERI-TGS_and_WERI-NGS
Caption: Next, we examined genes associated with the identified SVs. We found **2**  Supplementary Data 2
Genes (66): ADCY8 ALK ANLN ASIP BRF1 CCND3 CRTC1 CRTC3 CTNNA3 CUX1 DCC DDB1 EFCAB6 EP400 FCER2 FGF12 FHIT FLT4 GHR GLI2 GNAI1 GNG7 GNGT1 GRIN1 HERC2 LAMA2 LRP5 MAD1L1 MAP3K13 MBP MECOM MSH2 MSH3 MYBL2 NOTCH1 PDE4D PDGFD PIAS4 PLCB1 PLCG2 POLR3G PPP2R2A PPP3CA PRKCA PRKCB PSMD1 PTK2 PTPRA RBPJ RELB RFC1 RHOA ROCK2 RPTOR RTN4R RUNX1 SHC2 SLIT3 SMAD1 SPOCK1 STAG2 TCF7L1 TLN2 TNFSF13B TXNRD2 VDR

Column: 41467_2020_20236_MOESM5_ESM.xlsx-unique_gene_for_WERI_TGS-Unique_genes_with_SVs_identified_in_WERI_assembly_from_TGS
Caption: Next, we examined genes associated with the identified SVs. We found **2**  Supplementary Data 2
Genes (143): AATF ABCB11 ADCY2 ADCY5 AHRR AKT3 ANAPC1 ANAPC2 ANKLE2 ARID3B ATG5 AURKA B9D2 BAG3 BCL2 CAMK2B CANX CBL CCNB3 CDC27 CELF1 CENPH CENPI CENPM CEP72 CHMP3 COL18A1 COL4A2 COL4A4 CTNNA1 DFFB DNAJB6 EED EGFR EHMT1 ERBB3 ESPL1 FAF1 FGF18 FGFR2 FLT3 FRK GABARAPL2 GNAQ GNG12 GNG4 GUCA2A HAUS2 HDAC9 HSF1 HSPA12A IGF1 IL1R2 ITGA3 ITGAV JAK2 JAKMIP1 KIF2A KIF4A KISS1 KLF7 LAMA5 LAMP1 LIMK2 MAML2 MAP2K1 MAP2K2 MINK1 MSH4 MSH6 MYCBP2 MYL12B MYT1 NAB1 NBN NCAPG2 NCOR2 NDEL1 NFATC1 NFATC2 NFE2L2 NINL NOS1 NTF3 NTS NUDC NUP160 NUP93 PAK1 PAK2 PAX8 PCNT PIK3R1 PLA2G6 PLAT POLB POLR3B PPP1R12A PRKCH PRKCZ PRMT2 PSMF1 PTK2B RAB1A RAB2A RAC2 RAD17 RAD51C RAD9A RCHY1 RIPK1 RORA RPA3 RPS6KA2 RUNX2 RXRA SDCCAG8 SEH1L SESN1 SHC3 SOD2 SOS1 SPI1 SSNA1 STK11 SUN1 SUN2 SYK TCF3 TERT TFDP1 TNRC6B TOP3A TP73 TRAF6 TUBB4B TYK2 UCN3 USP4 USP7 UTS2B WNT5B XYLT1
